Gene lists read by software from the paper's tables and supplementary files (Rummagene). Names were converted to human gene symbols, whatever the organism studied; row order is not kept.

Genes (140): FBXW7, MAP2K1, TNFRSF13B, NTRK3, RELN, OR8B12, DAXX, TUBA3C, MSH6, PDGFRA, SF1, PAX5, RB1, CHEK2, GNAS, BCL6, CBLC, LRRC4, LIAT1, KMT2A, ASXL2, MYD88, MYC, PTEN, ABL1, TET2, TAL1, NBN, KDR, PMS2, HRAS, EZH2, NPAT, TP53, BIRC3, GATA1, SMC1A, FLT3, CALR, BCORL1, TERT, JAK1, NF1, CUX1, IL7R, KAT6A, WAS, CSF1R, U2AF1, BRINP3, MSH2, CDKN2A, CARD11, DDX41, IDH1, KCNK13, ETV6, ANKRD26, BRAF, JAK2, JAK3, ETNK1, SH2D1A, DNM2, STXBP2, CREBBP, NPM1, BRCA2, PRPF8, BCOR, KLHDC8B, KLHL6, PCDHB1, IDH2, PRF1, SMARCB1, FLRT2, WRN, IKZF1, STAG2, PHF6, NOTCH1, CSF3R, ADA, PRAMEF2, RAD21, IKZF3, SH2B3, ATRX, WT1, EED, SMC3, ELANE, CEBPA, BLM, KIT, KDM6A, KRAS, SF3A1, TPMT, SRP72, LUC7L2, SF3B1, RUNX1, ASXL1, ZRSR2, BCR, P2RY2, PRPF40B, GJB3, SUZ12, NRAS, KMT2C, PML, MLH1, EGFR, CBL, EP300, SRSF2, FAS, KCNA4, GATA2, OR13H1, SETBP1, U2AF2, BRCA1, MPL, CBLB, CTCF, DNMT1, STAT3, XPO1, PTPN11, ATM, FAM47A, NSD1, SAXO2, CRLF2, HNRNPK, DNMT3A
Column: bcd-22-0011_supplementary_tables_suppst1-st15.xlsx-Table_S9-NGS_Gene_Panel-Unnamed_2
Caption: Click here for additional data file

Genes (107): KMT2C, TP53, ASXL2, BRCA1, CSF3R, JAK3, BCORL1, CTCF, OR8B12, MSH2, ASXL1, CHEK2, GJB3, U2AF2, TNFRSF13B, CARD11, PTPN11, BLM, IDH1, MSH6, TUBA3C, EP300, BCOR, CSF1R, ANKRD26, RAD21, SMARCB1, CDKN2A, PDGFRA, LUC7L2, EZH2, PMS2, SAXO2, PRF1, NRAS, IDH2, KMT2A, BCL6, WRN, RELN, KDR, RB1, BRAF, SUZ12, PHF6, ATM, SRP72, NF1, NSD1, KIT, TPMT, KDM6A, CBL, WT1, XPO1, MLH1, GATA1, SF3A1, DNM2, CBLC, OR13H1, TERT, ATRX, NPAT, PCDHB1, BRINP3, ETV6, CRLF2, JAK1, U2AF1, ETNK1, KAT6A, NTRK3, FLT3, NBN, SMC1A, IKZF1, CUX1, STAT3, PTEN, DNMT3A, TET2, CEBPA, FAM47A, STAG2, CBLB, CREBBP, KRAS, PML, HNRNPK, JAK2, SMC3, RUNX1, LIAT1, BRCA2, IL7R, NPM1, GNAS, GATA2, MPL, SETBP1, SH2B3, P2RY2, NOTCH1, KLHL6, SF3B1, FLRT2
Column: bcd-22-0011_supplementary_tables_suppst1-st15.xlsx-Table_S10-Variant_List-Gene_Name
Caption: Click here for additional data file

Genes (25): ASXL2, CDKN2A, JAK2, PHF6, NF1, GATA2, WT1, KRAS, CTCF, TP53, NRAS, ASXL1, P2RY2, FLT3, BRCA1, CBL, KIT, RELN, KMT2C, GATA1, ANKRD26, SRP72, CEBPA, STAG2, DNM2
Column: bcd-22-0011_supplementary_tables_suppst1-st15.xlsx-Table_S12-Gene-Drug_Association-Mutation
Caption: Click here for additional data file

Paper: PMC9894568
